Paper: PMC6831681
Gene lists read by software from the paper's tables and supplementary files (Rummagene). Names were converted to human gene symbols, whatever the organism studied; row order is not kept.

Column: 41598_2019_52227_MOESM6_ESM.docx-0-Symbol
Caption: The gene expression profile of TRPV2-depleted KYSE**1**  Supplementary Table 1
Genes (18): OTOG, GRM3, PECAM1, IL17C, GPC6, OR8K3, RNF128, ITIH1, TAF15, SEZ6L, MSR1, NTRK1, TARP, EPPIN, MYB, GMNC, LOXHD1, SLC38A3

Column: 41598_2019_52227_MOESM7_ESM.docx-0-Symbol
Caption: The gene expression profile of TRPV**2**  Supplementary Table 2
Genes (19): KIF26B, FAM167A, ONECUT1, ANO5, OR6C75, OR10G8, MAML3, CDO1, CYP4F22, CACNB2, KRT25, MICU1, DOCK8, AIFM2, KRTAP16-1, OR2F1, SMPX, KLF6, MLANA
